Paper: PMC11893615
Source: Rummagene, which extracts columns of genes from supplementary tables. Genes are given as human symbols even where the study used another organism, and not in the table's order.

Column: Table1.xlsx-Table_S1-Supplementary_Table_S1_74_DE-FRGs_in_child_sepsis_blood_tissue_GSE145227
Genes (74): ACSL1 ACSL4 ACVR1B AKR1C3 ALOX12 ALOX15B ALOX5 AQP3 ASAH2 ATM AURKA CAMKK2 CAPG CD82 CHMP5 CISD1 CREB5 CTSB CYB5R1 DPP4 DUSP1 FADS2 FLT3 FURIN G6PD GABARAPL2 GALNT14 HBA1 IDH1 JDP2 KIF20A LAMP2 LCN2 LYRM1 MAP3K5 MAPK14 MAPK3 MAPK8 MGST1 MICU1 MT1G MTF1 NCF2 NR1D2 NR4A1 NT5DC2 PEX3 PGD PHF21A PLIN2 POR PPARG PROK2 PTEN PTPN6 QSOX1 RPTOR SIAH2 SLC1A4 SLC1A5 SLC2A14 SLC2A3 SLC38A1 SLC40A1 SMAD7 SNCA STAT3 TBK1 TIMP1 TLR4 TXN ULK1 WIPI1 ZEB1

Column: Table1.xlsx-Table_S2-Unnamed_1
Genes (25): ALOX12 ALOX5 AQP3 ATM CD82 CYB5R1 FADS2 G6PD GABARAPL2 LYRM1 MAPK14 MAPK3 MICU1 NR1D2 PEX3 PGD PHF21A POR PPARG PTEN QSOX1 SLC38A1 TBK1 ULK1 WIPI1

Column: Table1.xlsx-Table_S2-Unnamed_2
Genes (16): ACSL1 ACSL4 ACVR1B ALOX15B CTSB DPP4 FLT3 IDH1 MAPK8 PTPN6 SLC1A5 SMAD7 SNCA TIMP1 TLR4 ZEB1

Column: Table1.xlsx-Table_S2-Unnamed_3
Genes (25): AKR1C3 ASAH2 CAMKK2 CHMP5 CISD1 CREB5 FADS2 FURIN G6PD GALNT14 KIF20A LAMP2 LCN2 MGST1 MT1G MTF1 NR4A1 NT5DC2 PLIN2 PROK2 RPTOR SIAH2 SLC40A1 STAT3 TXN

Column: Table1.xlsx-Table_S5-Unnamed_1
Genes (5): MAPK3 MAPK8 PPARG PTEN STAT3

Column: Table1.xlsx-Table_S6-Supplementary_Table_S6_TFs_associated_with_hub_genes
Genes (31): ARNT ATF2 CREB1 CREM CTCF E2F1 ESR1 ESR2 ETS1 GATA2 HNF4A MYC MYOD1 MYOG NCOA1 NFE2L2 NFKB1 NR3C1 PBX3 RELA SMAD4 SP1 STAT3 STAT5B TBX5 TCF3 TF TP53 TP63 USF2 YY1
